Source: Rummagene, which extracts columns of genes from supplementary tables. Genes are given as human symbols even where the study used another organism, and not in the table's order.

Genes (7): PLAG1, IWS1, NSMAF, SLIT2, CCSER1, KCNIP4, LCORL
Column: 12864_2019_Article_6231.nxml--Positional_Candidate_Genes
Caption: U.S. Gelbvieh beef cattle again revealed evidence for pleiotropic QTL located on BTA6 and BTA1**4**  Summary of QTL detected by GEMMA for YW in U.S. Gelbvieh beef cattleLCORLPLAG1HERC6, PPM1KKCNIP4SNCA, GPRIN3LOC527216, LOC788998SLIT2CCSER1IMPAD1, FAM110BLOC101905238,ARRDC3LOC782905, SLIT2NSMAFIWS1

Paper: PMC6892214
